Source: Rummagene, which extracts columns of genes from supplementary tables. Genes are given as human symbols even where the study used another organism, and not in the table's order.

Genes (24): ACACA, AMPH, ATAD2, BAZ2B, BIN2, BRD9, BRWD1, CDKL5, DCLRE1A, DCLRE1B, DYRK1A, ELAC1, GFUS, GUCY1B1, GYG1, KAT2B, KLHL2, LACTB2, MAT1A, MCEE, MLYCD, PKMYT1, RASSF3, TP63
Column: d-71-01627.pdf-3-Unnamed_1

Paper: PMC4528798
